Paper: PMC8802436
Gene lists read by software from the paper's tables and supplementary files (Rummagene). Names were converted to human gene symbols, whatever the organism studied; row order is not kept.

Column: 12935_2021_Article_2393.nxml--Primers
Caption: for relative quantification. The primers (5′–3′) used for gene amplification are listed in Table **1**  The primers (5′–3′) used in this studyZMIZ2MCM3CCL5E2F4DHX38GAPDH
Genes (6): CCL5, DHX38, E2F4, GAPDH, MCM3, ZMIZ2
